Gene lists read by software from the paper's tables and supplementary files (Rummagene). Names were converted to human gene symbols, whatever the organism studied; row order is not kept.

Genes (10): ATP5PF CD1A CD1C CD1D F2 F3 F5 F7 F8 F9
Column: bsr-39-bsr20182349.nxml--Primer_name
Caption: the generation of PCR products and the sizes of the fragments are given in **Table 1**  Primers used to amplify the complete mitochondrial genome of N. fuscusF1R1F2R2F3R3F4R4F5R5F6R6F7R7F8R8F9R9

Paper: PMC6689105
